Paper: PMC4354747
Source: Rummagene, which extracts columns of genes from supplementary tables. Genes are given as human symbols even where the study used another organism, and not in the table's order.

Column: 13048_2014_Article_120.nxml--Unnamed_0
Genes (7): SOCS2 AMH GHR IGF1 BMP15 SOCS3 GDF9
